Paper: PMC9153956
Gene lists read by software from the paper's tables and supplementary files (Rummagene). Names were converted to human gene symbols, whatever the organism studied; row order is not kept.

Column: mmc2.xls-FR210915_Supplementary_Table_S1-targeting_domain
Caption: (HSP, PGK), orientations (Dam-POI, POI-Dam), and two versions of the Dam protein (DamWT, Dam126) (**Table S1**)  Table S1. Overview of EpiDamID constructs used in RPE-1 DamID experiments, related to Figure 1
Genes (6): RNF2, POLR2F, CBX7, TAF3, CBX1, MPHOSPH8
